Paper: PMC8265013
Source: Rummagene, which extracts columns of genes from supplementary tables. Genes are given as human symbols even where the study used another organism, and not in the table's order.

Column: nihms-1711231.nxml--Gene_Symbol
Caption: pairs of lncRNAs and nearby mRNAs to investigate the presence of potential regulatory mechanisms (**Table 6**)  Co-expression analysis of lncRNAs and associated mRNAs in different comparison groupsIDHAND2ZFHX4NG3FSTL5ZNF536THSD4SORL1TRIM74NEFLTNFSF18LMOD1NOL4LFAPATP2C2ENTPD6SPARCL1POTEGLOC100134391DNTTFAM174BCOL9A1RASSF4
Genes (18): RALYL, FBXO40, CREBRF, ZMAT4, SLC51B, SPMIP3, ARL14EPL, OR6M1, OR6A2, MYO3A, CCL17, ZNF367, ATXN3L, KITLG, CMTR2, SRL, GYS1, MAT2A

Column: nihms-1711231.nxml--Unnamed_3
Genes (22): TRIM74, FSTL5, NOL4L, POTEG, RASSF4, ENTPD6, LMOD1, ATP2C2, TNFSF18, FAM174B, ZNF536, ID1, DNTT, EGFL8, NEFL, HAND2, ZFHX4, THSD4, COL9A1, SORL1, FAP, SPARCL1

Column: NIHMS1711231-supplement-Table_S5.xlsx-Sheet1-Unnamed_0
Caption: In this comparison, we observed an overlap of 326 differentially expressed mRNAs between datasets (**Supplementary Table S5**)
Genes (302): LRRC1, ZFPM1, OCIAD2, NAMPT, SOX4, PLA2G5, PYCARD, SRL, RGS20, CMKLR2, TRIM6-TRIM34, SLC29A2, SLC38A4, AQP4, IER3, HPD, IL4, TLR10, MAT2A, CT47A1, SEC14L2, AOX1, GLIPR1, CCDC102B, OR52E8, SLITRK2, PEG10, RCSD1, TEX12, JPH2, PCDH9, MAB21L2, FN1, MYO3A, FASN, TRIM48, AKR1C8, RNF123, PID1, ANKRD62, PIWIL3, COG8, RELL1, MYPN, CGB2, APOL6, HOXA13, ZNF652, MATN2, NRARP, TMEM100, CSAG1, ACOX2, RAMP1, PLA2G4A, RPRM, CMTR2, TMEM158, CYP2C18, CDH7, CDC42EP2, FOSL1, CYP2F1, MBTD1, QPRT, FGF7, TMOD1, PLXND1, MC4R, S100A16, COL3A1, SREBF1, ZFP28, TNFSF10, ARL14EPL, FCRLB, SNCAIP, FGF1, EDAR, AMIGO2, ZNF70, KRT34, OR10A3, C1QTNF3, MPP7, PTPRB, GABPB2, GTSF1, OSBPL2, RNF39, C15orf62, CXCL12, OR6A2, ZBTB16, STK39, NTRK3, ITGA1, CDH10, AUTS2, SH2D3C, SPON2, TBCC, SPIDR, STC1, CRABP2, CTHRC1, CCDC170, FBXO43, SPEF2, PIK3R3, KITLG, RUNX1T1, PDE9A, NTN4, MXRA5, TM4SF1, SLC27A6, HAND2, CEP15, RALA, ADAM33, EDN2, WWP2, CXADR, SPDYA, SLC3A2, TMEM255A, PTPRQ, SLC27A2, JAZF1, PRKCQ, PRAC2, NFYB, GYS1, NOX4, GJB2, LAMA3, CDH9, CFI, MON1A, RNF150, EN1, HLA-DMB, CES1, DCLK1, OLFML3, FNBP1L, CSAG3, CCDC127, NEFL, SORL1, FBXO40, RALYL, LIPK, VCX2, CDRT4, ID2, ODAD1, NT5E, IFIT1, FOXC2, STX19, TRIM43B, SV2C, FAM13C, EGFL8, SOX3, GRIFIN, TSPAN12, NFIB, AXL, SLITRK6, TMT1A, ZNF367, CT45A3, BTN1A1, OR6M1, GABRQ, STC2, OR5P2, CCL17, GP5, LIF, SERPINB7, HOOK3, NDST4, KRTAP2-3, OR1E1, TRIM9, F9, FJX1, TENM2, SBSN, RBMY1B, LETM2, ZNF501, EDIL3, FABP7, THSD4, PDPN, TNFSF4, PCK2, JAG2, PPP1R14C, RUNX2, PKP2, ASB2, NPY, ESRRG, LMOD1, SLC3A1, BTN3A1, CARMIL1, CADM1, SLC27A5, SHISAL2B, FERMT1, ACSL6, HPSE2, SLITRK4, HEG1, CD44, PPARGC1A, WDFY4, YARS1, GALNT12, SPMIP3, LRRC4B, CXCL1, ANGPTL1, TMEM45A, CDY2A, UBASH3B, RAPGEF4, PCDH18, GFOD1, CNNM1, NPR3, PITX2, ZFP69B, ZNF502, GPR87, ETNPPL, AGPAT4, RNF207, SCIN, GSTM3, PPFIBP1, MLST8, SOX2, CADPS2, SIRPB2, ATXN3L, SERPINE1, SLC1A3, PCDH20, STAC2, GRIA2, PSG9, PAGE4, KRT7, DYDC1, RASAL3, ASNS, KRT12, OR4A47, CREBRF, RGS2, PGF, ZFHX4, CCDC146, TSPOAP1, APELA, CEBPB, NCAM2, EFNB1, ZMAT4, DUSP4, CYP2C8, REP15, PCDHB3, DPRX, RAB26, FSTL5, GNRH1, TRIM74, LRIG1, SLC1A7, ADAMTS6, SERPINB9, SYCP2, FAP, KRTAP1-5, AGTR2, TMSB15A, SLC51B, ENTPD6, CRACDL, PLCE1, CHRDL1, SLC31A1, RNF139

Column: NIHMS1711231-supplement-Table_S1.docx-0-Supplementary_Table_S1_Dysregulated_mRNAs_in_LX-2_cells_exposed_to_conditioned_media_from_palmitate-treated_hepatocytes_1
Caption: conditioned media from hepatocytes exposed to palmitate compared to the control treatment (CT) cells (**Supplementary Table S1**)
Genes (349): NPR3, EDIL3, RALYL, OR6A2, ASNS, CYP2F1, CDC42EP2, OR5P2, AGTR2, FSTL5, CEBPB, ARL14EPL, SOX6, CTHRC1, OR6M1, TBC1D4, TNFSF4, SPDYA, CRACDL, CD44, TRIM9, RERG, NDST4, TSPYL2, C15orf62, PKP2, SLC3A2, PSG1, LETM2, FOXO1, ENTPD6, PCK2, MILR1, ZNF367, THSD4, BTN3A1, ID4, NFYB, PPFIBP1, KRTAP1-5, PYCARD, SLITRK2, CYP2C8, PLCE1, MAT2A, PRKCQ, ATOH8, RGS2, GPR87, SPMIP3, RASAL3, TNFSF10, TM4SF1, CCDC127, SLC1A7, PSG2, ODAD1, COL15A1, NTN4, OSBPL2, ITGA1, KRT12, PRAC2, YARS1, ZFHX4, PLA2G4A, SORL1, GYS1, GP5, TRIM74, AMIGO2, SLC51B, CSAG3, ANKRD62, OR52E8, SNCAIP, FBXO40, AUTS2, PID1, JAZF1, SCIN, NTRK3, SOX3, SYCP2, CFI, NKX2-1, PIWIL3, NEFL, FAP, CARMIL1, PCDH9, CYP2C18, CAPSL, SLC29A2, CDH10, ACOX2, ID2, AXL, ESRRG, ZFPM1, TMSB15A, TMEM45A, PCDH18, RUNX2, EFNB1, DYDC1, RALA, PCDHB3, CXADR, TRIM48, RNF139, OLFML3, RASGRP1, CMKLR2, LRRC1, AGTR1, SIRPB2, PSG4, ETNPPL, REP15, APOL6, GFOD1, CCL17, PSG5, PSG3, SPEF2, TBCC, SOX2, CT45A3, CXCL1, CDRT4, AKR1C8, C1QTNF3, LMOD1, CCDC102B, LAMA3, CADM1, FLRT2, ZFP69B, SPIDR, VCX2, SERPINB7, MATN2, IL4, AOX1, PPP1R14C, TMEM158, CCDC170, BCO1, SEC14L2, RAMP1, CEP15, C7orf57, GGT5, GTSF1, EDAR, NRXN3, WDFY4, SV2C, GRIFIN, ZNF70, TSPAN12, GNRH1, QPRT, MPP7, GSTM3, PCDH20, KRT7, HEG1, STC2, C11orf96, PAGE4, SLC27A6, SLC27A5, FRK, ANGPTL1, NCAM2, CCDC146, AGPAT4, COL3A1, PDE9A, BTN1A1, SREBF1, CT47A1, SHISAL2B, HPD, FCRLB, FASN, ATXN3L, PTPRQ, XKR6, PSG6, CDH9, RNF123, OR10A3, TNC, OR1E1, TEX12, TEX14, EGLN3, EN1, SRL, BAMBI, ABCA6, JAG2, GABPB2, JPH2, MON1A, RAPGEF4, ARHGAP28, UBASH3B, PGF, CGB2, RGS20, ETV1, RNF207, CDY2A, DNER, TRIM43B, KITLG, RCSD1, FAM13C, SLC27A2, LRRC4B, RUNX1T1, LIF, COG8, TMOD1, IGFBP5, PLA2G5, HPSE2, CES1, FERMT1, NAMPT, FOSL1, NFIA, SLITRK4, ADAMTS1, EGFL8, ZNF652, SERPINE1, ZNF502, LIPK, NFIB, CADPS2, ACSL6, FABP7, MYPN, EXPH5, CXCL12, ZNF501, HLA-DMB, FNBP1L, S100A16, GRIA2, FN1, NPY, ADAMTS6, ADAM33, PIK3R3, GABRQ, RBMY1B, GLIPR1, RELL1, RPRM, SBSN, DPRX, SOWAHA, PLXND1, PTPRB, SPON2, STC1, DCLK1, RAB26, EDNRB, SOX4, PITX2, PDE7A, STAC2, TRIM6-TRIM34, MAB21L2, C6orf163, CST9L, FOXC2, KRTAP2-3, SLC38A4, CMTR2, SERPINB9, MLST8, F9, DUSP4, KRT34, ZNF536, AQP4, WWP2, APELA, SLITRK6, MC4R, RNF150, SLC31A1, PDPN, OCIAD2, FJX1, SLC3A1, GALNT12, CDH7, MBTD1, ASB2, NT5E, CRABP2, EDN2, TMEM255A, NRARP, IER3, TMT1A, OR4A47, ZBTB16, CHRDL1, ZFP28, HAND2, MYO3A, BRIP1, STX19, TSPOAP1, PSG9, STK39, HOXA13, NOX4, FGF1, TENM2, TLR10, FGF7, CNNM1, IFIT1, RNF39, SH2D3C, HOOK3, ZMAT4, GJB2, CSAG1, SLC1A3, MXRA5, TMEM100, PEG10, CREBRF, MCOLN2, LRIG1, FBXO43, PPARGC1A

Column: NIHMS1711231-supplement-Table_S6.xlsx-PF_NT_mRNA_lncRNA_coexpr-Unnamed_6
Caption: pairs. For the comparison of PF versus CT, we detected 71 significant mRNA/lncRNAs pairs (**Supplementary Table S6**)
Genes (64): CDH10, FSTL5, CADM1, TNFSF18, CTSC, GALNT12, ENOX1, ELFN1, THSD4, CORO2B, FAP, ECE1, SPON2, RASSF4, SORL1, ACE2, AKR1C1, NOL4L, FYN, SORBS2, OVCH2, ZNF608, HMGXB3, NEFL, UGT2B11, SPARCL1, MACROD2, TRIM74, POTEG, DACH1, TENM2, DNTT, TM4SF1, LMOD1, RPTOR, SLC7A5, ZFHX4, CAPN15, PLXDC2, SYT6, RNF139, SLC27A6, PDPR, MORF4L2, TRPM3, DLEU7, RCSD1, EGFR, EIF2AK3, C1QTNF7, ATP2C2, HAND2, EGFL8, ANKRD11, ENTPD6, MUC19, PDE4D, FMN1, TMPRSS11F, COL9A1, VOPP1, SNCAIP, BICC1, SHISA6
